Source: Rummagene, which extracts columns of genes from supplementary tables. Genes are given as human symbols even where the study used another organism, and not in the table's order.

Genes (27): AKT2, AKT3, ALK, APC, AR, ARAF, ARID1A, ARID2, ASXL1, ATM, ATR, ATRX, AXL, BCL2L11, BRAF, BRCA1, BRIP1, BTK, CD274, CD74, CDA, CDH1, CDK4, CDK6, CDK8, CDKN1B, CDKN2A
Column: 41392_2025_2445_MOESM1_ESM.docx-0-AKT1

Genes (27): CHEK2, CREBBP, CTNNB1, CYLD, CYP2B6, CYP2C19, CYP2D6, CYP3A4, CYP3A5, DDR2, DHFR, DNMT3A, DPYD, EGFR, ERBB2, ERBB3, ERBB4, ERCC1, ERCC2, ERCC4, FAT1, FBXW7, FGFR1, FGFR3, FLT4, FRG1, GATA4
Column: 41392_2025_2445_MOESM1_ESM.docx-0-CDKN2B

Genes (27): GRIN2A, GSTM1, GSTP1, GSTT1, HDAC9, HGF, HRAS, IDH1, IDH2, JAK1, JAK2, KDR, KEAP1, KIT, KMT2A, KMT2C, KMT2D, KRAS, LRP1B, LZTR1, MAP2K1, MAP2K2, MED12, MET, MLH1, MTHFR, MTOR
Column: 41392_2025_2445_MOESM1_ESM.docx-0-GNAS

Genes (27): NBN, NF1, NF2, NFE2L2, NOTCH1, NQO1, NRAS, NTRK1, NTRK3, PBRM1, PDCD1, PDCD1LG2, PDGFRA, PDGFRB, PIK3CA, PIK3CD, PIK3R1, PTEN, PTPN11, QKI, RAF1, RB1, RECQL4, RELN, RET, RHOA, RICTOR
Column: 41392_2025_2445_MOESM1_ESM.docx-0-MYC

Genes (26): SBDS, SDC4, SETD2, SF3B1, SLC34A2, SMAD2, SMAD3, SMAD4, SMARCA4, SMARCB1, SOX2, STAG2, STAT3, STK11, TET2, TGFBR2, TP53, TPMT, TSC1, TSC2, TYMS, U2AF1, UGT1A1, VEGFA, WRN, XRCC1
Column: 41392_2025_2445_MOESM1_ESM.docx-0-ROS1

Paper: PMC12528726
